Gene lists read by software from the paper's tables and supplementary files (Rummagene). Names were converted to human gene symbols, whatever the organism studied; row order is not kept.

Genes (12): C4A, F5, F2, F7, C9, F9, F3, F8, ATP5PF, C6, C2, C5
Column: SC-014-D3SC01506H-s001.pdf-1-Atom_2

Genes (9): SUPT20H, C7, C3, C4A, C5, C12orf57, C2, C9, C6
Column: SC-014-D3SC01506H-s001.pdf-1-Atom_3; SC-014-D3SC01506H-s001.pdf-3-Atom_4

Genes (7): C9, C5, C4A, C7, C2, C6, PSMD1
Column: SC-014-D3SC01506H-s001.pdf-2-Atom_3

Genes (9): F9, F5, C2, F2, F8, ATP5PF, F7, C9, F3
Column: SC-014-D3SC01506H-s001.pdf-3-Atom_3

Genes (10): F3, C3, PSMD1, F8, C7, C5, F9, F5, C12orf57, C4A
Column: SC-014-D3SC01506H-s001.pdf-3-Atom_5

Paper: PMC10284123
